Paper: PMC9618568 (part 41 of 47)
Source: Rummagene, which extracts columns of genes from supplementary tables. Genes are given as human symbols even where the study used another organism, and not in the table's order.

Column: 41467_2022_34255_MOESM4_ESM.xlsx-FIB-Unnamed_0
Caption: datasets were integrated in Seurat, and batch correction was performed with the R package Harmony**1**  Supplementary Data 1
Genes (1289): DNM3, TGFBR2, AUTS2, SLC1A1, PRKCA, COBL, RNF130, GGA2, SSBP2, ATP2B4, PJA2, ZSWIM6, DNAH7, EPS8, USP2, CAMKMT, PDGFC, RANBP3L, B2M, AMY2B, CFAP221, OXNAD1, IGFBP5, ACP3, FRAS1, COL28A1, FMN1, CADM1, ASTN2, ETV6, HAGH, CUBN, CHIC2, KLHL3, PRKCQ, SNTB1, MROH7, EBF1, PPM1L, TENM4, PRRG1, GRID2, CHL1, KCTD8, PALLD, CA12, MYH9, TSPAN9, PDE3B, ATF3, FER, RASSF4, ELMO1, GNB1, DOCK8, PHACTR1, COL4A2, PCCA, SLCO3A1, NT5DC1, TCF4, RAPH1, CTTNBP2, PLCG2, SAT1, INTS10, CACNB2, LUC7L3, HERC1, DDX5, NID1, FOXK2, ABTB2, SIM1, PARD3B, MST1, TANC2, PPP2R3A, WNK4, RAPGEF2, ROCK2, IGFBP4, PAH, ITGA2, DACH1, ARHGAP18, LIMA1, KLHL5, TFAP2B, HOXD3, SIL1, SGK2, AFMID, SLC16A7, CEP112, TRPM6, JAZF1, RERG, SUCO, VEPH1, SLC38A2, HNRNPH1, ZFP36L1, ITPR1, GNG7, TENM1, URI1, IPCEF1, HIVEP2, KCNT2, PTPN12, MALRD1, SRSF2, ATF7, ESYT2, RNPC3, PHLPP1, UBAP1, MYL6, GLIS3, PRELID2, BICDL1, ZNF44, SPATA13, FGF14, STX12, CHRM3, KCNJ1, PER1, PAK2, CLCNKA, RDX, LRRC8D, FAT1, ZHX3, ENTREP2, CDC42SE2, LARGE1, GPC5, KATNAL2, CIT, SLC25A12, PAQR5, PDE9A, MSR1, PTPN9, COX10, PRKD1, SLC17A1, TGFBR3, MT-ND6, MICAL2, NUP98, TMTC1, AKAP13, GLDC, RALGPS2, KLHL13, EPM2A, PPP1CB, SYNE2, COL4A5, LMF1, PHTF2, KIRREL1, LRP2, PLCE1, SCN7A, RPL37A, JAK2, PLEKHA7, SLC2A11, PTPRK, SLX4IP, OSBPL3, XYLB, GRB14, HOMER1, CCNH, ZNF98, SPATS2L, HMCN1, DGLUCY, GP2, GNGT1, NELL1, HNF1B, NR6A1, UTRN, MLXIP, BRINP3, GRHL2, RFX3, PALM2AKAP2, GSN, ZNRF1, TMEM117, PLA2G12A, FOSL2, RABGAP1, RPAP2, PTMA, MYOF, CYP3A5, DAPK1, BICD1, TPM1, ATP5F1C, BMPR1A, ADAMTS9, SEPTIN6, TSHZ2, ATP6V0D2, MUC1, HIBADH, NEXN, CNTN1, VDR, PTPN4, TRMT9B, RSU1, TMEM165, MTARC2, PRKG1, CADPS2, WNK1, COL5A2, ZFAND5, HNMT, ATP1A1, ATP1B3, CABIN1, NAMPT, KCNJ16, RPS24, FXYD2, ABHD17C, TLE4, MAP2, NEDD4L, ASXL3, FGGY, MPPED2, BDH1, WDR72, SLC12A2, SLC25A48, CARMIL1, ATP6V0A4, UNC5C, ACSL4, SLC12A1, LDLRAD4, DSCAML1, OPHN1, ZNF544, CLMN, TRAPPC9, SKAP1, NEK7, SNX24, RIC3, LAMA1, KSR2, NOTCH2, ITGA1, PLCL1, EEF1A1, RIC1, DEPTOR, TBL1X, RAP1B, BCR, NBEAL1, RBFOX2, RNF150, DENND2A, RALGPS1, ZNF91, RGS6, PDK4, ACTB, NSUN7, NCOA7, GRAMD1C, FNBP1, SGCD, SLC13A1, ADAMTS17, RNF152, STAU2, IFT88, ANKRD28, FRMD4A, SOX6, FASTKD1, MYO6, MTMR2, CACUL1, HLA-A, DIAPH2, STARD13, MED13L, PEBP1, ABCA5, TBC1D4, DNAJC11, SLC16A10, RAPGEF3, CEP70, SSBP3, RPL10, PPARGC1A, ACTN1, PSD3, CALCOCO2, MICU3, GLRX, SPP1, MUC20, PDLIM5, CLUH, TCF7L1, FOXN2, PIK3C2G, ABLIM1, TFEB, ATP10D, ENOSF1, CASZ1, PPARA, PDGFRB, AOPEP, ACVR1B, SNX10, PLIN5, CELF2, KIF12, SPEF2, KCNK5, BRWD3, PICALM, HIP1R, AKT3, MAPK8IP3, NPTN, ROR1, RPL21, CDKL1, HSP90AB1, CAAP1, STON2, HECW1, TFDP2, ACOT11, JMJD1C, ROBO1, SHROOM4, ZNF251, KIF13B, RBMS3, CMSS1, TMEM52B, ADGRV1, CRY1, RUNX1, CD46, CEMIP2, JUND, SH3RF3, RIF1, TMEM72, CACNA2D3, MYO1D, PEAK1, MGME1, LPP, CBR4, CDS2, ATP8B4, MYRFL, AUH, CASR, SCN2A, CAMK2D, USP24, PLPP1, SLC66A2, MIOX, CKB, PACRG, HOGA1, RB1, NTRK3, ARHGAP42, CCND3, TOP1, GIPC2, MEF2C, ANO6, ZBTB16, THSD7A, CAB39, HSPA4L, KCNJ15, PARVA, TTC28, MYO3B, EFHD1, GPRIN3, DAAM2, ASAP2, GNAI1, CDH11, TRERF1, MSI2, PTPRD, ABCC5, PPFIBP1, FKBP5, PTH2R, NEBL, FHIP1A, GRAMD1B, KLHL29, CCDC88A, ROCK1, SNX2, MYO1E, SLC25A29, DYNC2I1, TIPARP, SORT1, NBEA, MLXIPL, OSMR, BBOX1, SLIT2, NR4A1, GPCPD1, PDE3A, TNRC6C, GPI, MSRA, TPM4, ACACB, LHX1, BMPR2, SACK1B, PLD1, SEMA5A, MPP7, EPB41L4A, SMARCA1, LRP1B, PODXL, MYO5C, PACSIN2, PRR16, SLC7A8, PPP1R12B, IL1R1, RTN4, STRBP, FGF13, KAZN, ULK4, CCSER1, COL25A1, HIP1, SLC28A1, UGCG, TOX, TOX3, LMNA, SVIL, MAST4, DIP2C, EPB41L1, CCDC148, TMEM14B, ATP6V1A, DEFB1, SHLD2, LNX1, AFF3, FAM184A, TRIO, STAG1, UACA, DTNB, HGD, RHEB, CNNM2, NR2F2, TRIM2, MAGI3, FARP1, NOS1, CPPED1, JUP, ARHGAP17, MICU2, PTEN, SLC47A1, TTC7A, PRKD3, DCBLD2, ANXA4, SGPP2, NFKBIA, ZEB2, SULT1C2, NRXN3, AGBL4, PHF21B, MAN1A1, PLAGL1, RAD54L2, NR3C1, SGSM1, BICC1, HIF1A, GPHN, EMX2, AGXT2, ATP13A3, YBX3, ITGA8, CCNL1, LYPLAL1, SPPL2A, SHANK2, ZFHX3, PID1, FILIP1, HPSE2, SESN1, TACC2, RBPMS, FREM2, ZNF493, ADAMTS16, GTF2IRD1, AP3S1, CTNND1, CEP350, MAP3K13, NRP1, TINAG, TOM1L1, TIMP3, ALDH1L1, AKAP12, TMEM213, FOXO3, GNAS, BCL9, PDE7A, ENAH, SDK1, COL4A1, LEMD3, MYL9, TBX2, CA10, TRPM3, GULP1, FTO, KLF7, KNG1, ATP6V0C, ZFP36, RUNX1T1, LHFPL6, ACTG1, RAB21, CACNA2D1, CLCN5, LRCH3, VWA8, SLC39A14, EGR1, SYNPO2, ITPR2, ENOX1, CYS1, SGPP1, GATA3, LRP6, PAM, SLC27A2, PITPNB, TMEM116, SLC22A6, EML4, ATRN, ACAD11, PTPRS, ARPC2, SLC13A3, SMS, CDH16, ANO3, SOBP, CLCNKB, THSD4, FIGN, ESRRG, MRPS6, EFCAB13, SEPTIN7, MAP7, IRAG1, SELENOO, PIP4K2A, TAOK3, SNX29, HEXA, KANSL1L, TPT1, ITPKB, MYLK, PIK3R1, OCLN, SLC5A12, PRODH2, PCSK5, KALRN, COL4A3, FBXL7, BNC2, PKP4, BCL2L1, EDNRA, SLC25A33, ZEB1, SMIM8, BCAM, PLEKHA6, ZFX, SYNE1, TLN2, ZNF704, EFCAB6, ENG, PABPC1, PITPNM2, KIF21A, NEDD9, BHMT, PRKAA2, TMBIM6, SPOP, FRYL, CNTN3, ACAT1, PCBD2, EHHADH, TENM3, SLC16A9, SLC45A4, KMT2A, NAA35, GPC6, CHKA, KITLG, WASF2, ITM2B, CRYBG1, KCTD1, ACVR1, MRTFA, NIBAN1, ABCD3, ARGLU1, CLIC5, ERICH1, SPTBN1, CFAP70, PLSCR4, CACNB4, MTHFD1L, BCL6, CDC42, CHD9, VCL, ABI2, UVRAG, PLA2R1, TSC22D3, SLC36A2, MPHOSPH8, QTMAN, ADGRL3, CYFIP2, SPTLC3, HNRNPLL, CLYBL, ARHGAP6, AFTPH, HPRT1, CPEB3, DMGDH, ARL13B, ABHD2, COL18A1, RNF144A, HS6ST2, LUC7L, PANK1, PDZD2, SOX13, PKHD1, EIF4B, ERG, CEP85L, EPS8L2, ATP1B1, UBA2, VMP1, RPL36, HIPK3, ICA1, ANTXR1, TBC1D14, CAMSAP2, SLIT3, CPEB4, MAPK1, FGF9, MBNL1, MFHAS1, GSTO2, CYFIP1, PAK4, NRG1, MKLN1, SPARCL1, FNDC3A, ANKAR, TPK1, NAALADL2, PARP14, EDIL3, ERBB4, ARHGAP24, MYH10, FREM1, NFYC, TBL1XR1, RNF212B, TMSB4X, ZFP36L2, MTR, ASCC3, OGDH, IQGAP1, SRGAP3, SKAP2, A2M, LINGO2, PPFIA2, CPSF6, ITFG2, PRKN, ADCY9, ANKRD26, PDE7B, LLGL2, CHD1, RPS6KA5, ACSM2A, EXT1, MECOM, ASCC1, IDH2, EPB41, ATP2A2, MYO5B, RAP1GAP, PLCB4, ADGRG1, ANKRD44, PTGER3, PTPN1, PKD2, FSD1L, PDE8B, KLC1, RFX2, HOXB3, IVNS1ABP, ARHGAP8, TPD52L1, MAP4K4, SIK2, CYSTM1, RAPGEF4, NFASC, RRAGD, FAAH2, UXS1, UGGT2, AP3B1, SFMBT2, TBCK, TNRC6B, ACTR3, COBLL1, ADAM9, RBM47, HDAC9, RP1, MBOAT2, RALYL, CCDC178, CCN2, IL6ST, EPB41L3, NEGR1, ARHGAP21, LRBA, TPD52, FMO4, YPEL2, STK32B, HIPK2, FAM171A1, MSRB3, PRKCZ, PLG, PCLO, EXPH5, CLDN16, ATP8A1, SIPA1L2, FAM227B, ITGB1, EMCN, PARD3, ATP6V1H, LAMA2, ACO2, WWP1, MT2A, TBC1D1, EYA4, NEO1, HPN, SLC2A9, MYH11, DSTN, STXBP5, PAX2, ATP11C, MCCC1, PCDH9, SRRM1, KLF6, ARHGAP10, ACSL1, DDX3X, ACSS1, ELOVL7, TBC1D32, GRB10, AGAP1, EGF, SUSD4, TMEM164, RHBDD1, PPP2R1B, TMTC2, SLC35B4, PPP2R2B, STXBP4, MME, RAB11FIP3, ARHGEF18, FHOD3, PDZK1, GPR39, TRPM7, USP25, N4BP2L2, SEPTIN11, MEIS1, SH3GL2, YAP1, RAPGEF5, MAGI1, CMTM4, SLC7A2, WWOX, EPB41L2, MYOM1, PIK3CA, MAL, MYO10, DPYD, CACNA1C, AKAP6, MAP3K21, TMEM131L, IQGAP2, LONRF1, FOXP1, AK3, MGLL, UGT8, PDE10A, ACTR3C, PARM1, COL12A1, SOD2, KCNIP4, NFKBIZ, SMC5, CLINT1, MCF2L, IMPA2, CDC14B, RAB3IP, PDS5B, SAMD5, IGFBP7, SOX5, MNAT1, FCHSD2, NOS1AP, GALNT14, KIF16B, CERS6, RPS6KA6, MCU, MITF, PIEZO2, CPEB2, INSR, IGF1R, L2HGDH, ETS1, HNRNPU, SLC43A2, MAML3, ARHGEF7, EPAS1, ALG13, EVA1A, CLIP4, KCNQ1, TFPI, MYCBP2, MAP3K5, ARFGEF2, ARL15, PIAS2, HLA-B, SLC60A1, ZNF827, GAB2, AHNAK, DEPDC5, DGKH, CLDN10, PDE5A, DCTN4, FILIP1L, BLNK, ARHGEF28, EGFR, ESF1, RNF43, RCAN2, CRADD, GALNT11, RNF180, DPEP1, CCDC30, NNT, ZNF680, ZNF83, TBC1D9, NFIA, SLC36A4, WWC1, STX3, PHIP, ATOSA, ALDOB, EBNA1BP2, ANPEP, TSC22D2, PPP6R2, CLIC4, FGD4, FNIP2, DMD, RARB, SOS2, PRKAG2, SLC6A13, NALF1, SLC8A1, ARID5B, MAP2K6, PRDM16, MTX2, SPIRE1, RHOBTB3, RAP1A, PAPPA, ZFPM2, JAK1, RASAL2, PTH1R, CNTN5, EPC1, KIFC3, KIAA1958, F11, CNOT6L, FOS, SH3BP5, LIPA, SLC12A3, EFNA5, ELOVL5, GOT1, GRIK2, CPM, ERMP1, CAPZA1, MYO19, CRYL1, DLG2, DENND6A, WDFY2, TACC1, OSBPL10, NAP1L1, CMC1, SPRED1, PLPPR1, GCNT2, SKIL, CNTN4, RASSF8, KANK1, PGCKA1, ADGRB3, FRMD3, MEIS2, ZBTB46, OGDHL, RAB2A, ACTA2, TFCP2L1, SPECC1, DUSP1, TMEM120B, PATJ, TMPRSS2, JAG1, GOLGA4, ANGPT1, CYTH1, SLC4A4, TAFA1, SH3BGRL, PALM, WLS, ACTN4, OXR1, CYRIB, PPARG, DCDC2, CECR2, PBX3, SIM2, PPP1R16B, MAML2, VAV3, DGKG, LTBP1, LRMDA, SMURF1, RFTN1, SLC22A23, TCAIM, EPHX2, AFM, PLS3, SHROOM3, LCORL, PLEKHA2, CALCR, NEDD4, KIAA1217, PLEKHA5, SLC3A1, HIVEP3, DAB1, MAP3K20, PPP3CC, EPN1, MTERF1, DLC1, MPC1, PIP5K1B, SLC60A2, HSD11B2, NINL, SLC16A12, CTNNB1, TMEM245, TOM1L2, SH3D19, ZNF804B, SH3BP4, CNOT2, SCIN, CDK17, EVA1C, SKI, TRABD2B, MAGED1, DNAH14, ZNF331, GLCCI1, CGNL1, CYTH3, MID1, SPOCK1, CFH, DAAM1, NCKAP1, NCALD, ESRRB, NRG3, TSPAN5, ACSF2, PDE1C, CLASP1, TCEA3, LAMB1, FRK, ARHGEF3, ME3, LMO7, CPED1, SIPA1L3, GPAT3, PRICKLE2, PLCB1, FTCD, SLC22A15, ZNF611, METTL25, ARHGEF38, ALDH4A1, DENND2B, RERE, ITGB5, CISD1, PPP1R12A, ESRRA, DNM2, TPST2, ALDH1A2, GOLGB1, RPL13, CMYA5, FLNA, TMEM232, CACNA1D, PAWR, KIF13A, AK9, CALD1, LSAMP, PITPNC1, FBXO11, ACSM2B, ZNF518A, CSNK1A1, PCDH15, USP53, KCNJ3, ADAM17, NR3C2, ADAMTS6, TJP1, FBXO34, ARHGAP26, ATP10A, SORCS1, SPECC1L, ZNF618, TLE1, DST, ANK3, PPP1R9A, CBLB, FRY, SEMA6D, LGR4, IQCH, MYO9A, ADCY3, LDB2, OSBP2, TENT4B, ELL2, DNASE1, ASAP1, ZNF385B, DPY19L2, INPP5A, PTPRG, SON, HS6ST3, CRISPLD2, SRGAP1, KL, CTDSPL, HSD17B4, RAP1GAP2, PDE4D, ST3GAL6, SNED1, TRHDE, MORF4L2, SLC5A3, RABGAP1L, DPYS, THRB, NPAS3, PTPN3, SCD5, ARHGEF17, TRPC1, NRK, SAMD4A, TSGA10, TOP6BL, STPG2, GALNT18, LAMC1, INPP4B, ST3GAL3, P3H2, SCNN1A, STIM1, DOK6, BACE2, ANKRD36C, ROBO2, STK39, FHIT, FGFR2, YWHAZ, PFKFB2, CEP152, TPST1, SORL1, CELSR1, SPAG16, SORBS1, SMCHD1, NUDT4, XKR6, CAMK1D, SPIN1, UMOD, ZMAT1, KLF9, MTURN, ITGA6, MSN, ASS1, CDC42BPA, CRIM1, LARP1, DOCK4, RBMS1, ABTB3, MAPK4

Column: 41467_2022_34255_MOESM4_ESM.xlsx-LEUK-Unnamed_0
Caption: datasets were integrated in Seurat, and batch correction was performed with the R package Harmony**1**  Supplementary Data 1
Genes (551): APBB2, EXOC4, HNRNPH1, DHX29, MTERF1, MUC1, FHIT, CTDSPL, KIF12, DACH1, SON, CREB3L2, SLC38A1, SDC4, EEF1A1, RANBP3L, CALCR, NKTR, B2M, SCMH1, FTH1, RBPJ, CD59, KCNMB2, SH3YL1, TMBIM6, CBFA2T2, SYNCRIP, TLN2, LENG8, SLC66A2, VEPH1, CFAP44, CALB1, ACTB, FTCD, ATP5F1A, ASAP2, RNF150, MT-ND5, DCAF10, CACNA2D3, PCCA, ENOX1, VPS35L, SGIP1, USP16, VGLL4, PCMTD2, EFNA5, ZFAND5, PAWR, ATG4B, WASHC1, TRPC1, PRKCI, ALDH1L1, FAM111A, TPT1, PDE1C, RABL6, STX16, XPA, FGF14, SLC16A7, ANKRD26, PDE1A, CCNL2, RNMT, HNRNPA2B1, PPFIA2, SRSF5, EZH1, FRMD3, RPS6KA2, MEF2C, CCDC144A, MAST4, MIOX, CCND3, SRSF2, MED15, NDUFV1, CYP3A5, MCC, RIF1, PLPP1, SF3B1, COMMD1, LUC7L3, MMS19, AKAP9, FGF9, ERCC5, SRSF3, NPLOC4, METTL15, GPX3, CLCNKB, TMCC1, MYO1E, WDR91, USP53, DUSP1, PDE3B, HNRNPK, SRSF6, DMGDH, DSCAML1, SLMAP, LRMDA, ACSM2A, HNRNPDL, CLUH, MST1, NRG3, CLCNKA, RBM5, N4BP2, NFE2L1, CIRBP, CDK5RAP2, PRICKLE2, SP100, CNKSR3, SMIM8, AHNAK, RUSC2, SAFB2, SLC13A3, ERBB4, UBXN4, C6orf62, HIP1R, RESF1, DNAJC11, CKB, ARHGEF38, KLF12, EEF1D, TMEM259, LAMC1, PLCL1, PRMT2, DNAJC5, UQCC1, RTN4, PTH1R, MAP4K3, GGNBP2, ME3, PTMA, PLEKHM3, CTSD, GON4L, PKHD1, AHCTF1, NISCH, TRPM6, CALM1, NAALADL2, CHRM3, SNRNP70, EXT1, KANK1, INPP5A, SRRM1, PARP14, CEP290, AKT3, KTN1, ANKRD11, SELENOO, TFRC, PPP2R2B, EPN2, RPLP1, ATRX, DDX24, PTP4A2, MYO15B, GRAMD2B, SRRM2, SDK1, PODXL, MDM4, SLC4A7, RPS24, RPL41, LDHB, COL4A3, ZC4H2, DENND1A, PLCB1, ABHD17C, PPIG, MBNL2, XKR6, TNIP1, PGK1, BHMT, CHD4, APLP2, NTRK2, ST6GALNAC3, PLXNB1, JARID2, ATXN1, ACSM2B, DSE, SAT1, SPPL2B, WDFY2, SPP1, RPL35, DIAPH2, AGAP1, ANKRD36C, WWC1, SHANK2, NTN4, RAB11FIP3, IQGAP2, KIAA1217, HMBOX1, UBE4B, CABIN1, ATP6V0A4, USP4, SH3D19, THSD4, NUMA1, THSD7A, SREK1, SLK, STK39, GCC2, EXT2, DDX46, SAMD12, KCTD1, MAGI2, MORF4L1, SEC62, COL6A1, CACHD1, MAGI1, LRRK2, ENO1, MLEC, DDX5, CDH16, PPP6R3, GADD45A, PTGER3, SUN1, ZMAT1, METTL25, PCDH9, FBXO7, MET, WDR6, YPEL2, PBX1, CACNB4, ZNF44, FAAH2, ACOT11, HSPD1, LYST, PSAP, CPSF7, KLF6, VAMP2, CDC42BPB, RTF1, MAGED1, ESRRB, IP6K2, CYP4V2, DYNC2I1, SCD5, GOLGA8A, FTL, RALBP1, FAM117B, SH3BGRL, NDUFA10, SGPP2, KCNJ15, FBXL2, NR3C2, HSP90AB1, KCNIP4, SLC7A7, RPL37A, COG5, MRPS6, NELL1, SNX6, IPCEF1, AFM, PCK1, PTPRA, NOS1AP, CDK6, EMX2, PEBP1, TCERG1, KLHL3, TSTD3P, RPL13, AIF1L, PRRC2C, RERE, CYB5A, RASSF8, IFT81, LIFR, SUPT3H, RBFOX1, VRK2, GPC5, LTN1, MPDZ, GALNT11, TXNIP, INPP4B, RPL21, BOD1L1, TBC1D4, SSBP2, DAZAP1, RAP1GAP, MSI2, PIP5K1A, MAEA, BRD4, INPP4A, TGOLN2, ST13, THRB, BRAF, PLEKHA1, SNX29, RAD51B, ZBTB35, TFCP2L1, PLIN5, PRKCQ, ZBTB16, ORMDL1, BCKDHB, ARHGAP24, CADM1, USP24, MTCH1, ARGLU1, ARHGEF3, ZNF704, NOP58, FGFR2, THADA, IGFBP5, PDE4DIP, PPP1R12B, FAM171A1, KLHL13, PKP4, ALDH1A2, HSP90B1, ZNF75D, CACNB2, PABPC1, RHOBTB3, EIF4A2, BRD2, FXYD2, BRD9, MLLT3, PRKAR1A, GCNT2, PTK2, PACRG, ACP3, ARID1B, DDX3X, ARHGAP6, BDP1, CSAD, SMCHD1, NSD1, SLC16A12, GNAS, MAPK4, ITM2B, MALRD1, ULK1, TMEM164, TRIM2, MT-CO1, RNF212B, PRKD1, PIKFYVE, CLK1, TMCO4, SEC63, HS6ST2, OGT, RNPC3, CALM2, OGDHL, EIF4G3, EPCAM, BSG, CD24, USP2, PACRGL, CPEB3, FGF13, DAB1, CNNM2, CDC42, TMEM52B, KCNJ16, DNAJC13, ZNF385B, RHOT2, LNX1, ARPC2, SLTM, MACROD2, SLC6A13, GPD2, DEFB1, LARP1, UPF2, SFMBT2, WWOX, SNAPC3, NDUFA5, ADGRG1, MAML3, PRP4K, EGF, ITSN1, HSP90AA1, DNAJB6, HERC1, NPIPB5, PFKL, PHACTR1, CANX, SLC44A1, RGS6, RNF115, LRCH1, TMEM72, MCCC2, CLASP1, ACTG1, CRTC1, ESRRG, CCDC148, SHROOM3, PARD3, RORA, LGR4, FHOD3, ZNF148, PDZD2, MACROH2A1, KMT2A, TAX1BP1, PRPF38B, TAF1D, ERBB2, DMXL2, MYO3B, RBM25, ARL15, EPS8L2, GPCPD1, SMS, NUCKS1, SPATA13, GAK, BAZ2A, CHM, USP54, SUGCT, ANKS1B, DEPTOR, DOCK8, EIF5B, P3H2, HNRNPL, KIF13A, LMF1, SLC8A1, CRADD, OPHN1, TBC1D9, ZNF462, EBNA1BP2, TSC22D2, MAML2, ANXA4, BAZ1B, ABTB2, LDLRAD4, RFX7, COL18A1, PDIA3, EIF1AX, CCNL1, ATP6V0C, MITF, BCAS3, PPARGC1A, COL4A4, MT-ND6, DHX36, SETBP1, MAPK8IP3, OSBPL3, SRSF11, OSBPL10, WNK4, TPR, OXR1, PTPRG, PCM1, MPHOSPH8, MFHAS1, MECOM, SLC22A6, DOCK1, PABPC4, EIF5, CACNA1D, CPM, ACADVL, LRBA, LARP4B, RNF152, KNG1, IMMP2L, MCU, VEGFA, TSC1

Column: 41467_2022_34255_MOESM5_ESM.xlsx-PT1-Unnamed_0
Caption: Supplementary Data 2
Genes (1129): TANC2, MYO1B, CCDC178, NFAT5, PHACTR1, TFCP2L1, NEGR1, DRC11, ZFYVE16, TCF4, UTY, UNC5D, DPYS, ADGRG6, WDFY2, RPL13, BACE2, SHLD2, GULP1, ABCA5, ATP1A1, LARP1B, CLSTN2, ROR1, VPS13D, PAPPA2, YAP1, CEP112, ABI3BP, PLCL1, MYEF2, ZNF827, FANCC, TNFRSF19, ACSS2, ATF6, SLC28A1, ARRDC3, WNK1, PROS1, FAM135A, SKAP1, PTPRG, SHB, PLCB1, MAST4, TTC28, KIF13B, CSPP1, RFFL, PBX3, BKGD, KCNIP1, WWC2, METAP2, RNF24, OSBPL3, SCN2A, CDK17, PPP2R3A, DOCK8, PRUNE2, ADAMTS16, KCNIP4, IFT122, NCEH1, DNAJB6, VPS13A, FOXO1, ZBTB44, EPS8L2, SHANK2, COBL, TGFB2, STK32B, NDRG1, EMP1, RNF150, CDYL, CTTNBP2, WLS, PROSER2, CD55, ELL2, USP53, LDLRAD3, NAP1L1, MYO15B, LMCD1, CCNH, ATP6V0A4, SHTN1, ANKIB1, UBR1, RGL3, MLLT10, RASSF6, DDX24, IFFO2, NHS, MAGI1, SGIP1, SLC47A2, GPC6, KCNQ3, EPB41, GRM8, DNAAF4, CCDC14, SPART, ASPH, CNTN3, ITGA2, CREM, SGPP1, TLN2, MYO1D, GOLGA8A, AIG1, PPP1R12B, SEMA4D, LRRFIP1, NF2, ANKRD10, OGT, PIK3CB, ATP6V1A, SYNDIG1, CELF2, CDH1, CPVL, CCSER1, FHIT, NAA50, LRRN2, ACSL3, NR4A1, MIA2, NTN4, SRGAP3, DLC1, ACTN4, HECTD1, TMTC1, DTNA, CD44, ZNF462, XPR1, THSD4, LIMA1, IQGAP2, GSE1, AAK1, NFIX, HOMER1, SLC60A2, ACSS3, INPP4A, PLCB4, SLC3A1, CNTN4, ABLIM1, PLCE1, NEK11, CLIP4, ERRFI1, KLHL13, SETD3, TPST1, D2HGDH, CRADD, OSBPL9, EFNA5, LITAF, SLC22A2, SLC16A4, FGD6, NFKBIZ, HSPG2, NLK, ARID4A, AGBL4, GCNT2, DENND2B, ASAP2, KLF6, TRIM2, MSR1, RBMS3, PLPP3, VOPP1, SNED1, PSAP, ANXA11, HNRNPU, CCNL1, FGF13, CENPC, TCF20, SLC23A2, TENT4B, DEPTOR, STK24, DNAH5, ARPC2, KAZN, PLCG2, NEDD4, DIP2B, BHMT, PTAR1, MAL, ARSB, FNBP1, TNFSF10, NAMPT, UGT2B7, KIFC3, MTMR12, TBC1D22B, CACNA1C, PCLO, SLC45A4, SCIN, ASAP1, PLEKHA2, CHSY1, EVA1A, TM7SF3, SLC25A29, GATA3, SPATS2L, ARL15, RUNX1, LYST, EIF2AK3, DZIP1, PTH1R, ZFP36L1, GFRA1, VAV3, NAALADL2, CERS4, ANKRD28, C12orf75, BCKDHB, SFMBT2, ANKRD44, SYNE2, MCTP2, MYO3B, RFX2, ACMSD, PHLDB1, HMGN3, SMAD3, INPP4B, TRHDE, ST6GAL1, COL27A1, NR1H4, PDXK, KANSL1, PBX1, EFCAB13, PLEKHA6, LENG8, HKDC1, ADCY9, ITGB1, NALF1, TMTC2, SLC2A9, ARHGAP26, SNX30, CCDC146, PHACTR4, USP12, EPB41L1, SLC49A4, VPS41, AOPEP, ANPEP, MINDY2, CCN2, RAB31, SLC14A2, AGPS, TET2, KSR2, SLC12A6, BBOX1, ALPK2, DERA, STON2, ABCC3, NT5DC3, SLC12A1, GSN, IFT88, SMCHD1, TIA1, ATP1B3, NMT2, SPAG16, NPAS3, DOCK5, ETV6, FGF14, RTN4, ACSL4, SOS2, GPRIN3, VMP1, SIPA1L3, MACROD2, MYCBP2, ATP6V0E1, RBBP8, AHI1, LDB2, CACNA2D1, CAMK1D, PRICKLE2, OSMR, SNTB1, LPGAT1, PGGHG, HIP1, DMD, KCTD8, GLCCI1, PDE3B, RIMKLB, LRIG3, KCNMB2, SLC4A4, TBL1X, AR, BHLHE40, TSPAN18, CDH16, SOX5, DDX10, TBC1D19, PTPRO, EPB41L4A, PPP1R13B, SATB2, ABTB2, SBSPON, TC2N, AMOTL2, GNG12, P3H2, RHOBTB1, PRKRIP1, DNAAF11, S100A6, SH3RF1, CALD1, PDE1A, RHOBTB3, WSB1, ZNF385B, PIK3C2G, SULT1C4, DLGAP1, ROBO1, SORBS1, KIAA1549, TBC1D16, ZNF608, CLDN10, FMN1, ACADL, ANKRD33B, RAPGEF5, SNTB2, CA12, RBM47, PTMA, BACH1, CASK, LSAMP, PPARA, PRKG1, MUC1, SRPK2, ACLY, GPRC5A, RPL13A, SDCCAG8, ACACB, PHYHIPL, MOB1B, MGAT5, STIM2, MYO10, RAB11FIP3, ANO6, MYO9B, USP36, TNS1, RAB8B, ARHGEF28, KCNJ15, RHEX, BMERB1, TNFRSF21, ADGRF1, HNF4G, KDM7A, MYO5B, CNKSR3, MYLK, MOK, FOXP2, BTBD9, NCOA3, FNDC3A, DCBLD2, NR3C1, PAX2, KIF12, TOP1, PROM1, TNIK, ZNF721, RIPOR3, KCNT2, COL23A1, LIMS1, COL8A1, ARHGAP32, AUTS2, MYO1E, PITPNC1, TOX, MICAL3, ESYT2, GOLM2, PLS1, PXDN, JADE1, TRIM44, ANKRD13A, TRABD2B, SORBS2, EBF1, PACRG, KIZ, RUSC2, PTPRJ, CRYAB, CARHSP1, NINL, ANO10, CUX1, ALDH1A1, ARHGEF38, FAM110B, UNC5CL, CEP170, DISP1, MYO5A, PDE5A, HDAC9, CD24, KCNQ1, SLC2A3, MDFIC, FAM20C, CYP3A5, PLPP1, TMEM178B, FOXO3, SMAD2, RCAN1, PLA2R1, SPTBN1, PLEKHA7, IL18, ATP1B1, AFF3, CASZ1, GALNT14, CADPS2, MAP3K3, ZNF69, PKM, ROBO2, GALNT18, DNAH14, SLC16A10, OXR1, LRRK2, ATP13A3, HIVEP3, STXBP5, TPM1, C1GALT1, HIBADH, PMEPA1, VPS13C, PTBP3, CLIP1, MBNL1, EHHADH, MFHAS1, HERC3, PTPRD, MBD5, SCD5, TLE1, CDC14A, NNMT, EPSTI1, MAPKAPK2, DYNC2LI1, CFDP1, FOS, FAM13A, MGST1, RETREG1, ANTXR1, GRB10, ETNK1, NRP1, DACH1, ABCC4, UBL3, SIK3, SLC44A5, LMO7, ITGB6, YJU2B, ZFAND5, PKHD1, CCDC198, WWC1, TAOK3, KCNJ16, TINAG, PPP1R9A, TP53BP2, WDR72, RAB27A, LPIN2, MITF, PCSK5, IMPA2, PPP2CB, DENND1A, LPP, SOX6, COL4A5, KCTD3, OSBPL10, AP1S3, FKBP5, FGFR1, CPEB3, CNN3, ZFPM2, HPN, IPCEF1, TERF2IP, GPC4, TIMP3, NR3C2, RAB3IP, SPP1, GRHL2, PLCH1, MYOF, SYNE1, EXOC6, SNX29, SCN3A, RBPJ, PALM2AKAP2, FRY, DOCK9, NOX4, PRKCE, RIPOR2, CLDN1, SEMA4B, CFAP69, BEND7, HNRNPA2B1, RAD9A, SOX9, APP, ERI3, PON2, IGF1R, ITGB3, IVNS1ABP, FOXN3, CDH2, SLC7A1, ARHGEF7, BCL2, IL15, PCDH9, PUDP, FBXL7, WIPF1, CAMK2D, ITSN1, MEIS2, ITGAV, XKR4, BICD1, ATP8B1, GPR137B, MYH10, BLNK, SRSF5, UTRN, NUMB, SLC13A1, MGLL, CRISPLD2, MAP3K13, DOCK11, SNX9, RBM33, CFI, SOD2, KRT19, ARHGAP18, MOB3B, TCF7L1, ATP6V0A1, DNAJC15, SPEF2, PDK4, CLIC4, AGFG1, SLC1A1, NEBL, PPARG, LDLRAD4, SEPTIN11, SEC14L1, EXT1, SEMA3C, ESRRG, SUGCT, SAT1, HYDIN, MPRIP, FAT3, DPYD, PRICKLE1, MTSS1, CAPN12, VPS37B, TFPI, CDHR3, FGGY, AGMO, TOX3, CD9, PCGF5, PSD3, PTP4A2, TNFRSF11B, TRPM3, SHROOM3, UGT2A3, KLF7, SLC11A2, LLGL2, EEF1A1, RPS6KA2, TNFAIP2, USP9Y, EPB41L2, FHOD3, PPFIBP1, PRDM16, AKAP7, PARD3, SLC38A1, KLHL29, COL4A3, ANXA4, ORC4, PDE10A, CHST9, ITGA3, BICDL1, TPK1, NR6A1, SPOPL, CLCN5, GIT2, RNF121, LYPLAL1, HIVEP2, ARFGAP3, CDK14, CBFA2T2, MAP3K21, SGMS1, RRAS2, CSNK2A1, PATJ, PDE7B, DCDC2, RHPN2, PDE1C, TMEM245, ELF2, ERBB4, FBXO17, PUM3, MPPED2, IGF2BP2, TTC7B, VCAM1, KIAA1217, DPYSL2, MCTP1, RORA, SLC35D4, PCDH7, FER, SLC26A7, COL4A1, PACSIN2, SLC47A1, ZNF10, CUBN, BCL2L1, HIP1R, PLEC, TMEM165, PAPLN, ACTB, ATP2B1, PTH2R, TTYH3, CLEC16A, NECTIN3, CREB5, LRRC8D, SLC38A2, PIGR, APBB1IP, ABCC5, HDAC4, SLC17A1, ANKH, RERG, EPHA7, ICA1, LIPA, MALT1, PLXDC2, SLC41A2, FRMD3, HOXD3, MAN1A1, MAGI2, ANK2, PFKFB3, CRPPA, TMEM259, CSGALNACT1, UBASH3B, CAB39, HS3ST1, GLYAT, MTCL1, ZBTB20, PDLIM1, SLC16A12, VAV2, SPAG17, DGKH, KIF21A, HSP90AA1, KIAA1671, SIM1, SLIT2, GPHN, TTC3, ZFHX3, DNAI4, CELSR1, DSCAML1, GTF2I, ANXA1, LGR4, PPP1R21, SH3D19, CELF1, ADAMTS9, FAM20A, RBM25, SFMBT1, DAB2, CRYL1, MTUS1, PLEKHA5, UBE2D2, MBP, CSNK1A1, CTSD, ZNF83, SEPTIN9, YBX3, DLG2, EDA, ZNF331, CAP2, PTGER3, TMEM176B, COL5A2, ENTREP2, SPNS2, HAVCR1, KANK1, HOXB3, PDZD8, NFIA, TACC1, CTSC, FSTL3, ITPR1, GUCY1A1, NEO1, DCDC1, HK1, DDX5, DST, SSBP3, PDE3A, BNC2, CHD2, IFT43, FRMD4A, TMEM117, COBLL1, COL25A1, NRG1, HOOK1, L3MBTL4, TPM4, TNC, SCNN1A, NOVA1, LSM14A, DNM3, PDLIM5, SNX14, ZCCHC14, KITLG, FCHO2, KIF26B, ABR, ELOVL7, PAWR, CYTH1, COL4A4, MACC1, FHL1, NREP, PPARGC1A, ENPEP, TBC1D1, CDR2, ACSM2B, GDA, ADK, MAGI3, FANK1, USP31, URGCP, HIBCH, PRKN, SLC20A2, FGFR2, C3, EHBP1, PDGFC, SLC2A13, PLEKHA1, TSC22D1, NARS2, CPM, FIGN, B4GALT5, AGAP1, GLIS1, RAB11FIP1, ATXN7, PTPN1, FTCD, DSTN, PRKCI, PEAK1, ACSM2A, LRMDA, BMPR2, MTERF1, ACTN1, SLCO4C1, RAPH1, CDH6, CHP1, KANSL1L, RALYL, BICC1, NAV2, JUND, ZSWIM5, SMC6, SLC12A7, ITGB8, UGCG, GPCPD1, ITPR2, STARD13, TBC1D9, GALM, CNTNAP3B, PLEKHG1, JAK2, GIPC2, PTPRF, DOCK4, KIRREL1, ZNF33B, RNF180, LBR, SLC6A6, NRG3, KIAA1958, CBLB, RGL1, SPON2, AFF2, ACTG1, MAP3K1, CTNND1, ENOSF1, COTL1, SEMA5A, LRRC1, PDE7A, SULF1, RABGEF1, CGNL1, PLEKHH2, SGMS2, STK33, ARGLU1, SLC44A1, ADAMTS1, SNX25, DIAPH2, ATP11A, NPR3, HIPK2, SIPA1L1, NKAIN4, CCDC30, SMARCA2, NHSL1, NFIB, IMMP2L, TTLL7, EFCAB6, SWAP70, SH3YL1, TBC1D4, TRPS1, STX3, CREB3L2, MECOM, MET, USH1C, CDK10, ARHGAP6, SCMH1, BHMT2, NEDD4L, RARB, FAM228B, ALDH1A2, FREM1, NOS1AP, SNX2, HERC1, FLNA, EVC, LRRIQ1, ZDHHC14, SEL1L3, CASR, EGLN1, LMNA, RAPGEF1, LRP2, RNF145, TRIO, PAPSS2, ST7, DOK6, TSPAN12, RCAN2, ACVR1, WFDC2, TOM1L1, ST3GAL3, IQGAP1, KCTD16, ZSWIM6, SLC35F3, STRN3, GPR39, SAMD4A, EPB41L3, CNTLN, NCKAP5, ZNF124, SPIRE1, SLIT3, ADGRA3, TENM4, STK39, CCDC171, MTHFD1L, FUT8, ANK3, SHMT1, SH3BGRL, SLC16A5, PRKAG2, ACSM3, ADGRL2, MID1, CLYBL, CRLS1, DLGAP4, CRYBG1, RASSF4, DNM1, ABCD3, PLSCR1, FAAH2, CCDC6, MYH14, PDZK1, TUFT1, SDK1, AKAP13, EPAS1, SLC8A1, MB21D2, DIXDC1, TSPAN5, JARID2, APBA1, INTS10, FAT1, UMAD1, ARHGAP42, SVIL, QTMAN, SUSD1, SETBP1, MCF2L, SOX4, RGS12, ADGRG1, SULF2, ZSWIM4, PELI2, ITGA6, PAX8, DNAH7, STAT3, MSRA, LMTK2, PHLDB2, PHYKPL, RAP1GAP2, ZNF611, QKI, SEMA6A, VTI1A, STOX2, DAPK1, FARP1, STAU2, TNRC6A, STPG2, GPC5, TGFBR1, PRKCA, LTBP3, EGFR, GNAI1, CACNA2D3, GNAS, RANBP2, PTPRK, GLDC, MAOB, ABCB1, NEDD9, SERINC5, WDR6, FBXL13, SLC44A3, LTBP1, TRMT11, FRMD5, BMPR1B, CORO1C, MAML2, TLL1
